Paper: PMC3495649
Source: Rummagene, which extracts columns of genes from supplementary tables. Genes are given as human symbols even where the study used another organism, and not in the table's order.

Column: 1471-2148-12-92.nxml--Haplotypes
Caption: cpDNA sequences from the rpl3**2**  Twelve haplotypes of C. taliensis identified in the rpl32-trnL sequences1C1C2C3C4C5C6C7C8C9C10C11C12
Genes (8): C12orf57 C2 C3 C4A C5 C6 C7 C9
